Source: Rummagene, which extracts columns of genes from supplementary tables. Genes are given as human symbols even where the study used another organism, and not in the table's order.

Genes (13): CBL RAF1 RIT1 SOS2 KRAS NRAS MAP2K1 SHOC2 LZTR1 BRAF SOS1 MAP2K2 RRAS
Column: main.nxml--Syndrome

Genes (7): HRAS BRAF SPRED1 PTPN11 NF1 SHOC2 RASA1
Column: main.nxml--Genes

Paper: PMC7322396
